Gene lists read by software from the paper's tables and supplementary files (Rummagene). Names were converted to human gene symbols, whatever the organism studied; row order is not kept.

Genes (19): IL3RA, MME, FUT4, FCER2, CD34, FCGR1A, CD69, CD38, CD27, PTPRC, CD4, CEACAM8, CD8A, CD14, CD19, NCAM1, IL7R, CCR7, CX3CR1
Column: CEI-203-458.nxml--Antibody
Caption: Thome et al. [49] and Thome et al. [50], which are summarized in Table **2**  Staining panels used in immunophenotyping stroke patientsCD3CD19CD20CD56CD66bCD15CX3CR1CD11cCD14CD16CD192 (CCR2)Zombie AquaCD34HLA‐DRCD123CD141 (BDCA‐3)CD1cCD64CD45CD23CD27IgMIgDCD38CD10CD45RVδ2CD4CD69CCR7FoxP3CD25CD45RACD8CD127Zombie UVPD1TCRγδ

Paper: PMC7874838
